Gene lists read by software from the paper's tables and supplementary files (Rummagene). Names were converted to human gene symbols, whatever the organism studied; row order is not kept.

Genes (2053): RAD51B NDRG1 ANPEP WDR1 RAVER1 RCCD1 SLC17A9 TUBGCP6 LRSAM1 POLE SDC3 PPP2R5C ATP8B4 SSH2 MACROD1 MAN1B1 BRD4 PPP4C SRF CHRNB2 ADM2 CLDN6 EFNA1 MAP7D2 BLVRB SH3BP5L PLCXD1 IQANK1 PTGES2 GJD3 KISS1R CRLF2 SEC16A S100A2 MYO1C ST14 KHK TPCN2 NME3 BICD2 APC2 STARD8 GBGT1 ERICH1 TAS1R3 RUSC1 WDR4 ADPRS TECPR1 CCL3L3 NFATC3 CCDC24 DCLK2 TET3 DHX34 SCMH1 TP53AIP1 TSR3 TNFRSF6B ATAD3A SCUBE1 KCNN3 BIN3 FAM107B WDR27 SMG7 PTPRN2 GAMT TMEM79 TERT NFATC4 MAPK13 AMY2B MVP VWC2 NUBP2 LMTK3 ATRAID PPFIA4 SHISA8 GPR137B SKI FHOD1 RUNDC3A ELANE CD5 DDX51 PPP1R1B ZNF740 VAT1 HR GPR84 SLC49A3 GAK BRD3OS CTPS1 RORC CHKA CENPX POLR2F PPP1R16A PCGF3 GRM4 SSBP4 ATP2A1 CELSR2 EPHA1 PRAG1 GTPBP6 PRKN TMEM101 USF1 ENSA PSPN EEF1D CPT1C HTT LTB4R SH2D5 CUX1 SERINC2 ZNF335 ZNF407 PBX4 CASKIN2 PSMB10 BAG6 H2AC25 APOBR NOL12 ZNF611 ACAP3 PIK3R3 FAM120B FLG2 SUGP1 CIMAP1A GFI1 MCM7 MFSD2A COL17A1 WDFY2 RUNX3 STX16 RUFY4 NDST2 RPL10A AGPAT2 GSTT2 FMNL2 MYO18A KCTD5 GFAP VASP PRMT2IP RNF126 WDR45B TMED10 UNK PLXNB2 CCDC187 MUC4 CELSR3 PIPOX ANKHD1 ZNF395 TBC1D13 TUBGCP5 NAT14 TEDC1 RASA3 PRKCZ WBP2NL LRRK1 DHRSX RPS19BP1 MPV17 MKNK2 NDOR1 SPEN RNF44 HIP1R TRAF3IP3 CASP10 IBA57 HSPA6 TSPY9 NBPF26 DIP2C TAGLN2 CELSR1 RAB11FIP1 PLOD1 DTX2 TXK HBM PDZD7 NAA40 OGA ZFTRAF1 URB1 ZBTB46 SARS2 DAPK3 ZBTB45 MYH7B C2orf92 CELF5 ACSF2 G6PC3 AHCTF1 DPYSL2 CASQ1 FLYWCH2 VPS13B LMTK1 CLPSL1 FBXL5 COMMD4 FAAH CDC42EP5 COLGALT1 GRK1 ZBED1 ANKRD35 ZNF276 CRTC1 PPRC1 MIDEAS WDR37 SPATA2L ITGB4 LSM7 CAP1 RFPL2 CTNND2 TBCD PLCB3 SOX12 CASR IGFLR1 NFKB2 DXO CTBP2 FMNL1 SBNO2 PIGU RAB37 DALRD3 CCDC97 ALDH3B2 EPHX1 MPHOSPH8 PMEPA1 PRKD2 ZNF446 FAM222B RHBDL1 CPA6 PPOX LMNB2 CUL9 RPS6KA1 PSTPIP1 UQCC5 PEDS1-UBE2V1 RBCK1 TMEM91 CFAP74 SENP7 PLCD3 KIFC2 LRP1 ARRDC1 ZFP69 AGAP3 ABTB2 KDF1 RNF5 SRGAP2C RHBDF1 SCT MLLT1 ISYNA1 C1QTNF12 MPP2 TMC6 PIP5K1C UFSP1 DDA1 YPEL3 TMEM242 RAB8A BSN KCNAB2 MAP3K6 CNN2 SLC44A4 GIT1 NXF1 CORO1B USP39 ACO2 E4F1 CYB561D1 DLK2 SFN UBR7 TMEM63B ANAPC7 PIK3CD C8orf44-SGK3 MCRIP2 MINAR1 COXFA4L2 IRF3 ALDH16A1 CDK10 MICAL1 HPDL LY6G5C ZNF710 SFSWAP SCAMP3 SPAG4 SELP TADA3 FAM20C ZNF414 KDM4A BCL2 NME2 INSRR KCNC3 ARHGAP35 COLGALT2 ARAP1 KCNH6 HOXA10 UCK1 GRN TRMT112 MAPKBP1 CTXN1 IP6K1 SMARCD2 ZBTB47 ADAMTS17 PYDC1 TNPO2 PARP16 ADAMTS4 NDUFS2 MATN1 PALM RAPGEFL1 KLF13 GRHL2 C19orf47 RAI1 USP34 SH2D2A BBS4 MCF2L2 E2F2 SNAP47 PAXX LHPP KCNJ9 MARK3 CIC SLX4 SLC25A10 CALML4 P2RY2 RASGEF1C SLC50A1 KCP RSU1 FDPS PLB1 C1orf167 CACTIN SLC39A4 TTBK1 SNORC PUSL1 GRM2 DCAF15 COMMD5 OPRL1 ITPK1 FOXN4 RTBDN STAT2 LGALS3BP TTC7A RAB1A DDX27 MGAT1 SHANK1 MAN2B2 FAM131A ZNF34 SIGIRR KCNH4 CATSPERE LLGL2 NLRP3 PEF1 ZNF408 IGSF9 BRSK2 CBX4 ZNF268 CHSY1 DUSP7 MROH1 NUDT16L1 GUCA2A HIVEP3 PLOD3 THOC3 LMF1 PPP2R3B SYNJ2 DEPP1 KIAA0232 PARP10 ZBTB39 ARID5B C2 FBXL18 FRMD8 MROH5 CAMSAP3 ABHD8 GSN RNF4 LTBP3 EXOC7 MAP3K12 SLC25A22 POLD2 ZNF653 LAIR1 FNDC11 DNAJC1 IDH3A ZBED11 DIDO1 NOC2L VARS1 COL8A2 MMP17 DOCK6 H4C14 SHARPIN TNS3 TMEM120B UBXN11 HSPH1 TMEM151B PDE6B COPE TPCN1 MELTF BUB1B-PAK6 GSDMA NADK SLC34A3 CARS2 TBC1D10B CD70 LINGO3 FCGR3A NOC4L SCAP POLR3GL DPP9 PDCD6 DMRT2 NIT1 PANO1 MMP23B GPS1 ARSA EPHA2 CDHR2 C1QTNF5 NISCH PET100 SRGAP2 HNRNPH1 RNF220 DNAJB13 GRID2IP BRD3 PLEKHN1 TIMM13 PHLPP1 SORL1 TNIP2 GRIN3B PRSS57 UQCC2 MEF2D BTBD19 BTBD9 GGA1 POLDIP2 RNF123 PCBP4 SSC4D ANKRD13B ARMC6 CALY ARMC2 ASAP2 SPTBN5 GUCA2B TFDP1 CSK SACK1H CHFR ARNT VPS39 DVL1 POLR3E MYORG TIGD5 ZMIZ1 MFSD2B RAB35 MUC1 PMF1-BGLAP ABR EPB42 SLC27A4 CARNS1 STING1 ZNF684 GPA33 HSF1 RELA HDHD5 MXD3 TMEM86B MAPKAPK3 TMPRSS6 DISC1 PTH1R ITGB2 BLOC1S2 RADIL VPS26C RFNG CHMP3 PRR22 PFKFB3 GCN1 UBASH3B SON CEP72 ESPNL KAT6A RFX2 ZNF503 CSTB CSF1R NCAPH2 HSPA1B CACNA1E PEPD ATP6V0A1 PYCR3 CSPG4 SEMA7A SLC37A2 NR1H2 HK3 KIF7 PPP2R2D DIP2A PTPRCAP FHIP2B PIGG BMP1 UQCRC1 LIME1 ST3GAL1 RPL22 P4HTM TNF HDGF CSF2RB MICOS13 WNT5B ZFC3H1 GRK2 MDK ZNF385C SLC25A29 AHDC1 IGFALS ARID3B LENEP FNDC3A NECTIN2 IQCE PNKP PACSIN1 PGAM5 PICK1 GATAD2A RRP12 TP53INP2 TULP1 LIMK1 PLEC RAB11B PFKFB4 LPCAT1 BMP8B UBAC1 H2AC19 RPS5 GIPC1 TG FBXW5 ZMPSTE24 PNMT TMIE SERHL2 CANT1 CRB2 PROSER3 CDC42BPG FLYWCH1 RPL4 ATG4B GSDMD TMEM54 ELL FAR2 ZNF142 CKB PTGER1 DAGLA TAB1 BARX1 TGOLN2 CRTC2 ATP5F1D CEMP1 RCE1 PIK3CB NOXO1 PNPLA6 RXRB SLFNL1 COX19 DNAH1 C8orf82 UBFD1 TCF25 CLPB NEDD4L MAPK8IP3 MUC2 BAHD1 P2RY8 RPTOR BLM SERPINE1 CDK11B ADORA3 TRAPPC2L RIC1 KIAA0825 AFG2A EGFL7 SSNA1 RNF166 ACSBG2 HGH1 SLC16A8 RASIP1 LRRC73 MEX3A ASAP1 MYCL TPM3 CLCN2 INTS1 IDH2 HYAL3 NBPF14 CILP CAMSAP1 PTK7 UCN EDF1 SPA17 RNF208 ZFPM1 RFPL3 DOP1B ARRDC4 PAPLN SLF1 UNC93B1 FOXH1 ZNF517 REXO1 HSF4 DCLRE1C GPSM3 ZNF837 RPL3L SLC2A5 ZNF513 CACNA2D2 GPR35 MUS81 ATAD3B FZD9 TEAD3 ZC3H7B GALNT9 CYRIB ATP2B2 PUF60 BGLAP POMK CTBP1 CYGB MGRN1 COL9A2 PPP6R2 ZC3H4 TKFC PLEKHJ1 PRDX1 PNPLA7 MICALL1 OXCT2 DBP ELP1 CYP11A1 ZNF808 EIPR1 ACTN1 MFN2 CCNL2 ARID5A PAQR4 ADAT3 PHLDB1 RFX1 HAX1 RUMY4 HABP4 VEGFA ZC3H12D ZFYVE27 LRWD1 CORO7-PAM16 TMEM259 MAP3K11 MED16 BCAN CENPF MAMSTR DOCK10 TTYH1 PFKL ZFP36 BAIAP3 CAPN1 ZNF629 SLC66A2 L3MBTL2 ATXN2L JMJD7 ANKRD11 SORBS3 PTPRE RPL41 CPNE5 CEP131 NOXA1 MAN2A2 SPIB POLR3H RPRD2 CUTA LPAR5 UNC45A TNK2 COX8C DHX37 TYK2 PCIF1 BEST2 NAT9 H4C15 S1PR5 H3C14 COL7A1 TMEM191B HYI MRNIP FOXN2 ADAMTS7 DBI APLP1 NFATC1 SLC27A5 PBX2 CCT3 INPP5E SPCS1 SPC24 BFSP2 FBXL19 SPSB3 TOX2 SLC45A4 ZDHHC19 ZCCHC24 DNAJB4 C3 TSPY8 PTBP1 CHMP2A PTDSS2 LRRC41 TBX6 SLC2A1 SLC4A1 IL17D AMN TTYH3 MEGF6 S100P MLXIP IFT140 FER1L5 OCSTAMP IQCN COQ8A FAM193B RNASET2 AAMP PTPRS SULT1A3 TRAPPC9 PPM1G DGKZ ANO8 VWA7 DEF6 VIPR1 PIGR CNIH2 SPTBN2 DNM2 PRSS27 AP2A2 KCNC4 SSC5D SCRT1 USP19 JRK AK1 NKX2-2 PGBD5 XXYLT1 HLX METTL26 DOK7 BAK1 PRSS53 CTDP1 LHX4 KDM4B HAGH AIG1 C1QTNF4 DCPS MLLT10 EPS15L1 PRC1 PPIB RRM2 AFTPH GRAMD2A ZFP69B MON1A THOP1 DNM1 PEX16 PIEZO1 TRAF3 DNMT3A TRMT61A CUEDC2 DPH7 RHPN1 HDAC4 LMNTD2 TBC1D22A THRA CASZ1 NT5DC4 ZNF217 FBRS PKMYT1 NRBP2 RUNX1 PRSS8 SECTM1 MPL IFT20 MFSD12 PNPLA1 CTSE NKD1 KCNQ4 VPS18 ITGA7 ZNF135 AMZ1 ATP10B CORO6 CHRM4 EPHX3 TEPSIN UCKL1 TBKBP1 EGR1 C16orf90 TBC1D20 TEKTIP1 HELZ2 SLC9A5 PDK2 BYSL SLC12A7 KDM2B RNF216 ZNF638 AP1M1 YARS1 CYP21A2 SVOP ACE EXOSC4 RIMS3 SDK1 FARP2 SLC9A1 ASPSCR1 TPGS1 DENND4B GTF2F1 RGL2 TRIP10 ADAP1 EPHA8 NOTCH4 MAFA TXN2 NBEAL2 CDC20 SELENOO MSH5 MCRIP1 HSPA1A ALDH3B1 RRP1 RGS12 SMAD3 PLD4 LZTS2 TARS2 ADPRHL1 PLEKHA4 RABL6 SLC25A1 SYTL3 TSNARE1 ZNF213 SETD1A STK32C VSIR SLC26A6 TJP1 GRB2 ADGRA2 RAB7B MUC5AC PYGB CCDC88C ZDHHC8 AP3D1 CYBC1 MYH9 UNC13D CHRM1 SEMA6C WNT3A VPS11 NFKBIL1 ENDOG CRIP1 CDH15 VASN SDCCAG8 IRF5 MAST2 C4A CABIN1 GPBP1L1 PILRB FOXO6 CAMK1 SLC2A8 CACNA2D4 LGR6 TRERF1 INTS3 KIFC3 KIAA0930 PACC1 MYRF FLOT2 C21orf58 ZBTB7B FURIN STX3 HIRIP3 AK3 GPX4 TLN1 EIF3C COL4A2 CBARP HMOX2 NR4A2 TOP1MT LTK ZNF16 MRTFA ARHGAP20 MIB2 BRMS1 SLC25A25 OXER1 SLCO3A1 IPCEF1 SH3TC1 CPSF1 KANK2 LRFN4 NACC2 METTL25B TLCD5 IFT122 TUBG2 AP3M2 KDM3B GPR152 CD244 SCUBE3 CYFIP1 PHPT1 ACTR1B STX1B QTGAL GFUS PIGX SH2B1 PPP1R12C PTPRF EIF3H CRIP2 MRPL21 SQSTM1 CC2D1A DGKG HYDIN DBNDD1 XAB2 MACF1 CACNA1B MRPL24 LRRC26 NUP85 ARFGAP2 CCDC157 FBN3 PEX11G MSI2 RPL3 PYY SIRT6 ANKS1A SPINK4 BCAM ANKRD13D JTB LY6G6F TRAPPC10 DENND1C LCN2 COX6B2 LHB GNAT1 PPT1 CHAF1A LPIN1 BAIAP2L2 STRN4 MLYCD RUBCN LRP10 TMED1 MDGA1 MAP2K5 NBPF19 DOT1L TBC1D24 LMAN1L GPIHBP1 CACNA1A NAP1L4 CBFA2T3 CHADL IRF7 STAB1 SMYD3 MGAT4B RETREG3 BANP SRRT C1orf159 PSMC3 TOMM40L NGEF CCR10 APEH TBC1D9B CIART EIF4G3 ASB13 SELPLG FAAP100 HDAC5 TLX3 ZNF8 COTL1 KLHL26 TIE1 GNB5 HCN2 TTLL8 WDR55 PPP2R5D HLA-DMA SH3BP2 ELAVL1 FAM167A RAB40B CBX2 RPS6KA4 GPR108 SPI1 COL23A1 ENTPD8 C2CD4C MAFG MBD1 ADAMTS2 LHX6 CREBBP ELOVL1 FUOM SLC2A9 POLR2J AKAP17A SZT2 CCNY LYPLA1 SPRYD3 LCTL DNASE1L2 UBE2O PTCH2 PI16 TXNRD2 PDE6G TRMT1 NEIL1 CBL VPS53 PKN1 ARHGAP22 DYM NUDT7 KHSRP SPATA32 ACAD10 PER1 EXD3 SGTA ZNF669 GRHL3 PPT2 ZBTB48 PLPBP INTS6 TEP1 HIC2 H3C13 GPT2 MAPKAP1 CITED4 PKLR IFI30 TSC2 DCST1 TBC1D3C HOMER3 TLR9 ATP6V0B VILL RAPGEF1 TSPY10 IGF2R TRPM2 NHLH1 ZYX CPNE7 HRNR SMG5 ARHGAP45 WDR83 ANAPC2 GCAT IL9R PPP2R5B NELFB CCDC12 PHF1 C20orf204 RNH1 LSM4 AMPD2 H2AC18 TMEM255B SEC14L2 HCN3 RNF213 ATP9B SLC66A1 SYNGAP1 RXRA OSTM1 SPIDR UCN2 SYK PDXK DYSF DENND3 TTC16 ACTA1 MZF1 AMH PKP3 ZBTB17 ABCA3 GRK6 CDK11A CIPC BOP1 PDAP1 SEMA3G DLGAP2 VANGL2 B4GALT2 WDR62 TNFRSF18 ADCY9 TMEM238 ADCK5 LRRC24 KCNN4 C11orf24 ASB16 TICRR POMGNT1 NCOR2 PFKP KIF1A C2orf76 CFAP46 ZNRD2 ATP11A PPIE INO80E ACTB SWAP70 CHLSN MAPK8IP1 PLIN4 NIBAN2 AGBL5 PBXIP1 SCOC CSNK1G2 SUN1 RALB H3-3B RPS6KL1 GLS2 CDKN1A EXTL3 DQX1 TMEM181 ANKRD52 TNXB GORASP2 ANAPC11 GPHRB SRC TIMM44 EVA1B NUP210 ZFPM2 ARHGAP33 FCGR2A CAMKK2 RHBG RTN4 FGD2 NKPD1 SETDB1 MAPK3 DCTN3 GREP1 CACFD1 OBSCN C8G WDR97 NUP93 AARS2 DBN1 CROCC QSOX2 TRIT1 PDCD1 JARID2 PPP1R9B RAB24 SLC25A42 ALKBH7 CKS1B RASSF7 PPCS LST1 TSPY4 SHC2 SLC7A5 DYNLT4 ZNF454 DCLRE1B NAGA TBC1D3E GRAMD1A C16orf86 EVL KLHL25 DGKQ CYRIA HACL1 EHMT1 CCDC88B MLX CLPTM1 BSG PFDN2 STK10 C1orf174 MYL5 ATG16L2 WDR73 SLC29A1 CAPN15 LCN6 SP1 C19orf38 IL4I1 PTCRA YDJC INPP5A CCDC137 MAML1 RIN3 SLC9A8 DOK3 MS4A6A RELT IRAK2 ITPKC CYC1 PCNX3 GJC2 DOC2A QRICH2 NLRX1 HRAS ASPHD2 LARS2 CXCR5 SLC27A1 SNX33 TSPOAP1 TXNDC12 ZNF512B ELAVL3 ZNHIT2 CYTH3 RAN CCAR2 TFEB UBC PI4KB TM2D3 AGRN BEND3 PPCDC CTDSP1 POGK CLSTN1 BRF1 CLIC3 LCN12 PLK5 PRPF31 JSRP1 MAPK15 PPAN-P2RY11 PYGM PRPF38A MYBPC3 AGPAT1 GBA1 STMN3 TMEM201 CNST PTP4A3 WDR46 PKM PRKDC RANBP3 COL11A2 PPP1R13L TCEA3 SLC6A9 DDX56 SLC51A PHF2 STAC3 TBC1D3F NDUFS7 ZNF554 SETD1B GTPBP3 ARHGEF10L OPLAH BAIAP2 CDK3 ARPC1B REEP2 ENG RTP5 CARD9 QTRT1 MEF2C PTOV1 ECPAS ZC3H3 TMEM184A RALGDS MARK4 SBF1 CCDC200 FOXK1 ATF6B USP35 PI4KA TACC1 MESP2 AJM1 NOTCH1 KRTCAP2 PTPRU PSD CEP170B TIMM29 SELENBP1 FANCA WDR18 DNLZ CIZ1 ADGRB1 TAF4 SIN3B ZNF687 WNT9A NCLN TPD52L2 NPIPA1 S100A13 PRR7 SPECC1L ZNF438 MROH6 UPK3B INPP4A GOLM1 RIIAD1 TMEM43 MAD1L1 CTSH KCNK7 SHISA4 PKD1 LOC107984876 TOR1B BMP8A TTC38 PVALEF AGPAT3 AVL9 CISD3 RAB44 KLHL33 AMIGO3 GPSM1 ZNF516 MADCAM1 LAT2 PHETA2 MAU2 LMNA SHISA7 SLC15A3 KRI1 PAQR6 B3GALNT2 ZNF385A ZNF573 NSMF ZNF236 PYCR1 MYO1F ZAP70 DNAH7 JMJD1C CLDN19 SEMA4A ARTN MIER2 TRAF2 CD300C LRRC8E SNAPC4 HDAC3 ZNF124 MADD HYLS1 ZNF7 UNC5A CCDC9 PACS2 FOXJ3 AHNAK2 PTPRH INTS11 GIGYF1 SMIM29 RAB40C PPARD ATP13A1 ST3GAL3 FBLN7 CLCN7 FADS2 NPRL2 ARMH1 AGO2 OLFML2B CATSPERQ INSR STK11 MMP8 FSCN1 ABCA7 GALT NR0B2 SPPL2B GLMP FASN TSPAN3 MXRA8 CSF2RA NOL4L SCRIB CLDND2 HSD17B1 DAXX CILP2 CLIC1 TMEM120A ZNF497 WDR33 ARPC1A KMT5A NUTM2G COQ8B CNPY3 N4BP2L2 CD48 H4C12 CIAO1 NCKIPSD UHRF1 UST EGR3 GNG13 PRRT1 DHRS12 EHD1 PLEKHO1 LRCH3 WHR1 KLHDC7B AXIN1 GON4L C17orf67 DDX49 MAG LRP5 PTPN23 C16orf95 HEYL BRME1 EFNA2 SAP25 EFNA3 SFTPB RNF223 PDPK1 PPP1R3A MESP1 SAXO3 EXOSC6 RAB11FIP3 REEP3 FANCI WDR6 AMT AKT3 LAPTM5 GSE1 GOLGA3 ADAM15 AHRR GPT VXN MCL1 GCGR SLC20A2 EXO5 DNASE2 TRPT1 CLEC4G GNAI2 PKNOX1 FBRSL1 SCAF1 UBE2R2 GNMT SNX32 TOR4A ECM1 EPPK1 PABPC4 CATSPER1 ATG2A MAP2K2 TOGARAM2 SSU72 HEXD FOXP4 TRAPPC6A INPP5D EIF4G1 DCHS1 DMRT1 QSOX1 DNAH10 ADAM11 NSL1 NFYC RBM14 ZNF141 CDC50A RPN1 ZNG1A PRRG2 GPR25 PLAGL2 POU2F1 NR1I3 NXPH4 BRICD5 RCOR2 CASKIN1 CBX3 AIRE PEAR1 INF2 WDR5 PTAFR RET PLTP PTK2B ARHGAP30 ATP2A2 GNPTG DHX9 CABP4 MRPL55 RARA ABCC6 EFEMP2 POLDIP3 DPP7 IL6R SLC16A3 ITPR3 ZBTB42 PRKCD HLA-DRB5 BBLN IKZF1 PMM1 TMEM210 SH2B3 MPO LRRC74A SSH3 FOXA3 HDAC9 LMLN TGM1 APRT SLC10A4 SMAP2 PDE10A ILF3 P3H1 ALX3 RXFP4 SMPD2 C1orf54 SNX27 EMC9 GNG7 CAMTA1 ISOC2 EFNA4 PAFAH1B3 PTMA NUMA1 BOLA2B HSPA1L IRF2BP2 GOLGA2 PGP COLEC11 PAICS PEX6 OSBPL5 TMEM151A FSCN2 ULK1 C4orf46 DCST2 CYB561D2 TXNL4B RUSF1 CARMIL2 FGD3 SLC39A1 NDUFB7 SMAD6 METTL1 SPTAN1 NFIX ABCG1 SHANK3 RGMA CMIP TESK1 TMOD4 LCN15 PLEKHO2 ZFP41 SLC67A1 ANXA9 CSF1 NRXN2 ZBTB7A CAPG AGAP2 ANKRD23 MTMR14 SV2B DAGLB B4GAT1 CUEDC1 ZFYVE28 COL18A1 LENG1 DRC9 ZNF331 KREMEN2 CYB5R3 COPS6 GATD3 S1PR4 NFX1 SUSD2 NOSIP THRAP3 CFD MCM3AP LTC4S S100A16 TRPM5 MCPH1 EP400 LINS1 MED8 ADGRL3 PPIH SCX FZR1 TEF GGA3 PIAS4 SLC33A2 CLK2 FAM171A2 TCF3 TCP10L USB1 RHOT2 SPOP ATP5MF KCNG2 SDHA PSMB11 BRAT1 ASMTL H6PD MSLN AKT1 IQGAP3 ABCA2 TNRC18 PLEKHG4B CDC37 HPCAL1 TMEM94 RECQL4 TNRC6C MEFV LTBP2 RNASEH2C RNF224 RTN2 LRRC8A ADGRE5 NTRK1 TELO2 PCDHA4 GFRA2 STARD10 CLASRP AANAT LAMTOR2 TOM1 NICN1 PLEKHA2 CLEC18B THEMIS2 SPIRE2 QRICH1 CCDC57 DHX8 STRIP1 CFL1 FAM193A RGS11 CLN6 TNFAIP2 AGTRAP SLC1A7 NAA60 GARIN5A EVPL LOXL2 MOB1A WNK4 SUGP2 RPL36 ZNF205 FGFR4 CDC34 INPPL1 ETS2 LRP3 CLPTM1L RREB1 GRAMD4 PRR15L JAG2 SCO2 PDXDC1 MAEA GRIN1 ELF5 CAPN11 EHMT2 ADAM8 TMEM140 NCAPG2 FAM117A SGIP1 SUPT6H TAPBP B3GNT8 EML3 IL23A PODNL1 MED24 RNGTT MBP GAL3ST4 SEMA4D BUD31 PRRT2 APLP2 UNC13A EPS8L1 ADGRL1 SFI1 RAMP1 REC8 ATAD2 ZNF48 DENND2D B4GALT3 CCDC121 ARHGEF2 ZNF592 EHBP1L1 MTCH1 PIN1 TTLL12 ZBTB22 IKBKB FES RASL12 SORCS2 TP53I13 RIN1 GPANK1 NCKAP1L C15orf62 PRCC TRIB1 RLF CCDC77 HSPBP1 TGIF2-RAB5IF FBXW7 NHERF4 SLC22A31 BAHCC1 DDAH2 WBP2 DMRTA2 CYTH4 CNTFR PUS1 ACTN2 SLC29A4 TRAF4 ARHGAP39 SBK2 ASIC3 CHMP1A POLR2L SEMA3F AMIGO1 SH3PXD2A AP2A1 SLC27A3 LENG9 C10orf105 ARL16 GADD45GIP1 LIX1L DGAT1 DUSP3 TTLL3 PRLH SCAMP2 LONP1 VPS28 SYN2 EEF2 C11orf68 PYGO2 OPRM1 ATP6V0D1 FOXP1 PWWP2B TSPY3 CREB3L1 IQSEC1 PIAS3 GPR160 PSME1 CYB561 IL17RA
Column: CTM2-14-e1539-s004.xlsx-Supplementary_Data_4-Unnamed_3

Paper: PMC10788880
